Paper: PMC4228821
Gene lists read by software from the paper's tables and supplementary files (Rummagene). Names were converted to human gene symbols, whatever the organism studied; row order is not kept.

Column: 2040-2392-5-45-S3.docx-0-Symbol
Caption: array consisted of 84 genes belonging to E1 (ubiquitin-activating enzyme), E2 (ubiquitin-conjugating enzyme), and E**3**  Additional file 3: Table S3Ubiquitination array data  Click here for file
Genes (84): ANAPC11, ANAPC2, ARIH1, ATG7, BARD1, BRCA1, BRCC3, BTRC, CBL, CDC34, COP1, CUL1, CUL2, CUL3, CUL4A, CUL4B, CUL5, CUL7, CUL9, DDB1, DZIP3, FBXO3, FBXO31, FBXO4, FBXW10, FBXW9, HECW1, HECW2, HERC5, HUWE1, MARCHF5, MDM2, MIB1, MOCS3, MUL1, NAE1, NEDD8, PEDS1, PRKN, RNF123, RNF148, SAE1, SKP1, SKP2, SMURF1, SMURF2, STUB1, SYVN1, TP53, UBA1, UBA2, UBA3, UBA5, UBA6, UBE2A, UBE2B, UBE2C, UBE2D1, UBE2D2, UBE2D3, UBE2E1, UBE2E2, UBE2E3, UBE2G1, UBE2G2, UBE2H, UBE2I, UBE2J1, UBE2J2, UBE2K, UBE2L3, UBE2M, UBE2N, UBE2Q1, UBE2R2, UBE2S, UBE2T, UBE2W, UBE2Z, UBE4B, UBR1, UBR2, VHL, WWP1
